Gene lists read by software from the paper's tables and supplementary files (Rummagene). Names were converted to human gene symbols, whatever the organism studied; row order is not kept.

Genes (262): STAT5B, ZNF507, MICAL1, SSBP2, C5AR1, FLCN, EEF1E1, COL4A2, NONO, EAF1, ARV1, BLVRA, CDCA5, ASB13, ZNF569, PIAS4, ATP5MF, STK17B, CAMK2B, E2F1, TM7SF3, VWA5A, TRIM26, ADCY7, RPS27, TNFRSF13B, TNFSF13, LSM1, FLNB, CSNK1A1L, ZC3H7A, GPR4, RPS6KA6, TOM1L2, SMC2, CSF1R, LTA4H, DHX9, GATA3, IRX3, CTDNEP1, P4HA2, KIF13B, NIPSNAP1, ADRA1A, CIP2A, EEF2, HSPG2, RB1, SMCR8, XPO5, EPC2, DNMT1, PPP2R2A, CCDC50, PCDH17, NAPB, IMPA2, SLC25A20, FAT1, MTPAP, APOA5, CYRIB, LIPH, CD74, FNIP1, BICRAL, SOX2, RPL18A, CYLD, LRIG3, ALG10, ZNF146, SLC5A1, MED7, HSPB1, ENTPD4, FAM162A, REV3L, PKD2L1, MYC, ERN2, CFD, RAD18, FNDC3B, CTDSP2, DDX19A, ANKRD40, PTK6, ZNF225, ACAP2, ESD, ABCB7, IL15RA, RALB, LSG1, PTEN, PTPN21, PTGFRN, RPL22L1, RPS6KA1, CISH, RPS6KB1, SNED1, TAGAP, CCND1, DTD1, IL2RA, MTDH, SALL4, GOPC, IL10RA, MXRA8, EGR3, MIX23, CAD, DNAJB1, HNF4A, EXOC5, HMGB1, TTC9C, GPN3, UBE2V2, RNPEPL1, PCBD2, RIOK1, NT5M, DSTN, PLEKHG3, ALDH4A1, SH3D19, PPA2, ATXN1, SMAD5, YES1, SLC12A7, MBD4, PUS1, DOCK5, RHEBL1, RORC, MAP2K1, CREBBP, RHOC, GOLPH3L, ELP1, ARHGEF17, KNG1, KLHL9, DDHD2, GADD45A, ZNF395, TEAD4, FLT1, CKS2, LASP1, GOLGB1, BRCA1, TXNL4B, SMC1A, NTMT1, RNGTT, KLF13, DGKE, GSK3A, ACSL1, BZW2, DBF4, CGAS, AGO4, CHORDC1, NDFIP2, HRK, ZNF398, CCDC138, CENPA, XPOT, DDX39A, ADAMTS1, CAMKK1, TNKS, LPAR6, HDGF, SPRED1, HCN3, UPF1, ERBB2, UBXN7, PDPK1, ANKRD46, ARL4C, HNRNPL, MTMR4, BCL6B, DDI2, TESMIN, MS4A2, ZBTB4, RPS17, ECI1, ALG3, MAPKBP1, JRKL, CMAS, KIF20B, ADCY9, F3, AGAP2, E2F3, SORBS2, ARFIP1, CHMP4C, KIF4A, PFKM, AZIN1, RPS6, PPP1R3B, CNEP1R1, POLI, PLAAT3, CD2AP, FAT4, EIF5AL1, VPS54, EPN3, NR3C1, ERGIC2, F13A1, IMPDH2, TUBG2, SMAD3, RGS10, SP100, ULBP2, UBE2L3, USP45, PPP1CC, EGFR, STARD8, ECT2, DGKD, ZMYM1, PRR15, GAPDH, CCDC88A, GIT1, PMM2, PTRH2, CDK4, CHMP5, YARS2, IVNS1ABP, PALMD, HSPA9, PSMD9, EXOC6, CHCHD4, WDR19, ZRANB1, EBF2, TMC6, DEK
Column: mmc2.xlsx-Sheet1-Unnamed_1
Caption: and 259 phosphosites after ARHGEF17 knockdown (5% FDR) in MDA-MB-468 and T47D cells, respectively (**Table S2**)  Table S2. Differential changes in proteins and phosphosites in T47D and MDA-MB-468 cancer cell lines, related to Figure 5

Paper: PMC8149807
